Paper: PMC13752322 (part 1 of 2)
Gene lists read by software from the paper's tables and supplementary files (Rummagene). Names were converted to human gene symbols, whatever the organism studied; row order is not kept.

Column: 41392_2026_3024_MOESM4_ESM.docx-0-Unnamed_0
Genes (1719): CNIH2, TLX3, NADK2, ZNF257, LMLN, EIF4H, TMEM268, OBSCN, CD82, MUCL1, TAF5L, N4BP3, XAGE2, ZCCHC18, CCNQ, HYPK, SYCE1, VCF2, NLRP12, HEY1, KCNJ9, ZNF805, CASP8, CERK, ADORA2B, GRIN1, FBXO32, TP53INP2, INAVA, CLDN12, TNFRSF21, ZNF735, GLYATL3, ELOF1, HDX, NUSAP1, DRD4, METTL25B, LRRC56, DUS2, KIAA1755, GPNMB, C2CD4D, LIPA, PRAME, TLN1, MLXIPL, FXYD3, AEBP2, PEMT, ZC3H14, SLC39A12, RFPL4A, NIN, TFCP2, NIFK, CHST11, ANGPTL2, CCDC184, TOR2A, DHCR24, ZBTB6, RBBP7, GCG, ASPHD1, MYEF2, ZNF267, RFTN2, STMN4, POP5, GBP2, LCN1, MPIG6B, OSTN, FGD6, LIN52, RPL6, RIC8A, FAP, H3C8, INO80E, PHC2, ACP1, PNLIPRP3, C3, SLC26A1, EGR1, CCNB1, EFCAB12, ASH2L, LMBRD1, GNB4, EXD1, SFT2D2, AMZ2, CBX2, PSMG2, PTPDC1, DEAF1, UMODL1, RNF5, GPR137, ADH1A, LEMD2, HERC2, PLCD1, TMEM121B, OR6S1, NOL8, OR52E1, NUCKS1, ABRAXAS2, H3-5, CUEDC2, MKKS, FKRP, FOXN2, TEKTL1, APOBEC3D, HLA-DQA1, FXYD7, ODAPH, PRICKLE4, MTERF4, PHYKPL, APPL2, TMEM151A, FGF18, CAST, CSN2, SLC29A3, WDFY3, NEUROG2, HUS1, PSMD8, OR4F17, CDKL1, EFCC1, SGO1, CD22, IFFO1, THAP4, TK1, WWP1, GATA6, AHDC1, HSD11B2, HNRNPH2, DIRAS1, RTP4, MRPS2, SLC35F6, GALNT18, ITGB1BP1, POFUT1, FUT4, DLGAP3, ZNF716, TLR6, ITGB5, LAIR1, RTP2, COL4A5, AGPAT5, RALGAPB, MIER2, C1orf210, SNAPC4, TLR2, FAM234A, POLDIP3, RNASE6, TRIM72, ANXA8, OR52B6, FOXL2, CYP2A6, ASCC3, RFFL, OR2J1, PRPF39, VAC14, LINGO1, HCN4, IRF8, ASB12, LRTM2, TPPP3, ERH, ZSCAN26, KCNA1, TBKBP1, ACTR8, ZNF423, PANX1, SMIM10L2B, IGF1R, COLQ, UPK3B, NYAP2, ZNF174, IZUMO1, TENT5B, DOK3, PUF60, ROCK2, TEF, PNPLA7, TCOF1, UBE2E1, DTWD1, SLPI, USP2, STX16, INSC, ZNF398, IFIH1, CPLANE2, ERF, CSNK1A1L, RPS6KA2, ELOVL4, TMEM68, PPOX, TCEA1, KRTAP24-1, MOB1A, KCTD12, RNF135, SGCD, PRPF4, ZNF800, SEC14L2, RNF11, PRDM9, FBRS, GALNT14, PTEN, APLF, XPA, FAM3C, UPF2, ATG2A, SLC25A2, CDCA4, MAN1A2, TBC1D16, UBA2, KRTAP5-8, LENG9, LTB, IGFL1, FAM187B, OR8D2, ENY2, CFAP107, KDM4D, GATA1, PECR, HGH1, KCNJ14, TSPAN7, GHR, CCL27, VSX1, ANK3, ARHGAP24, RCSD1, PRR12, NEUROG1, CRYGD, ZNF680, LPCAT2, NXPH2, CNTROB, TRIM29, PCNX4, GNAT3, SEC22C, WHRN, MOGS, CYP4Z1, CCDC174, RBM27, CIDEA, CPSF4, SLAMF9, SPDYA, SQLE, FAM107B, GALM, TTLL1, TTLL11, IVNS1ABP, ARHGEF37, GRIPAP1, NFX1, PARP16, PSMA8, CXCL3, MC2R, KCTD14, PRG3, ZCWPW1, DGKB, RARRES2, GPC3, SMURF1, NLGN1, PGCKA1, PNKD, PGLS, ZNF658, IGSF6, SURF1, ARHGAP40, NOTCH3, NPRL3, SPEN, DOCK11, NT5E, BOD1L2, CHRM1, SGCB, CIMIP2B, NBPF3, DPM3, OR51M1, SCN1B, CUL3, DGUOK, OR8B12, FAM53B, NDUFB7, KIAA1217, ANKUB1, SLURP1, CLEC3A, CACNA1C, FLOT1, HPF1, STK32B, GFOD2, PRPSAP2, CLCA1, PLPPR5, TMCC2, RBM24, MAPK13, NUDT15, STPG3, AFMID, GM2A, RBM8A, CSF2, MARK2, SLC67A1, RAN, FMR1NB, ASB17, KRTAP9-3, LATS2, SPIN2B, TMEM171, THRSP, GRAMD2B, VSIR, TXN2, ZNF223, NLRC5, ZDHHC18, ATR, CCDC82, KAT6B, CYP2D7, WDR64, HSPA14, DNAJB14, MAP3K6, ARHGEF39, SLC22A11, CORT, KIF2A, NECAB3, TSPAN16, RPF1, QRICH1, TXK, JAGN1, SLC67A2, ECHS1, FKBP6, BKGD, SLC30A9, INSL6, SLC16A1, ABHD4, CCDC172, MRM2, RBIS, MOSMO, SERPINB12, RPL5, DMAC1, PHLPP2, RFX3, NUDT19, SF3B4, CENPW, NFKBIE, ISL2, PTF1A, RIOK2, SSTR5, GPR65, RAET1L, GET3, MLLT3, GPR108, KLHL40, NUP205, OLFML2B, CCDC86, LMO3, RAB6B, TP53AIP1, LTAP1, GSTT4, ALPG, KRTAP10-10, SEC24D, CLGN, FCHO1, SRSF9, STX10, PTGDS, LPCAT3, SLCO1B3, TOMM5, FZD8, ANKRD46, RNF175, NBPF6, ANXA9, ZNF248, WFDC5, ITGA1, SLC9A1, GPC4, KRTAP29-1, TGFA, KIFAP3, ACSM5, CLNS1A, APOC2, XKR9, PTPRT, SLC25A44, ACE2, EPN1, ANAPC2, ZNF860, OTUD4, EIF5AL1, CCDC112, PALMD, MTRF1L, P3H2, DNAL4, PDE6B, PUS7L, AXDND1, CDC42SE1, SLC35D3, SSX2, ZBED2, MYBPC1, TMEM167A, PAK4, ZNF529, TIGD1, OR2V1, PLA2G6, GART, TYW1B, SPAG1, ADAMTS17, TTC21A, OR4A47, LAD1, CHST13, PLPP6, ZNF28, DLL4, GPR82, KRTAP9-1, DIDO1, ORMDL2, FAM217B, ITGAM, ZNF728, DCAF1, MEGF6, TAF7, ABHD13, OR4C13, RTN1, ITGA5, SLC2A6, CPLANE1, DDB1, DOCK2, PRM1, CLPX, TRAF1, OTC, LIF, AQP8, PTPRN, FZD4, MKS1, PPM1E, CYP3A5, TNFRSF13B, SPATA31E1, CARS1, PHB2, OAS2, TTYH2, MAGI3, WDR54, H3C1, SPANXA1, STAB1, KRT26, PARK7, NKAIN2, SCRT2, GABRP, COX18, PLCG2, ZNF318, PFKFB4, CISH, HSD3B7, PLAC9, GPHA2, LRCH1, KREMEN2, BCL2L11, PKNOX1, CCDC102A, RNF2, MS4A6E, EIPR1, ZNF384, KLHDC7A, PPARGC1A, NEMP2, RSPH9, PTPRF, CIAPIN1, FDX2, DHX16, GTF3C3, DIS3L2, FRRS1, ACOT4, CFL1, SDK2, ZC3H3, MCF2, L3MBTL3, CENPU, OR4K17, AGPAT2, DCAF16, TUBB4B, CHAT, IL6R, RAB6C, ANKRD22, AK6, ANKLE1, GDPD5, GGT6, ZNF606, PROP1, USP9X, OR13C3, SEMA3G, ZNF404, ATP12A, LSM14B, CISD1, NPNT, TMEM263, BATF, ALOX5, GNAZ, AURKB, RBBP9, RGS20, COG4, PSKH1, PROX2, OBP2B, FOXK1, LMX1B, TAFA1, CAPZB, FSD1, TPD52L1, KHK, LIMS3, RAB39B, CLC, PATJ, CILK1, STAT4, ENTPD7, MRS2, CAT, RRP1, CDON, TDP2, PRND, BRPF1, GOPC, CWF19L2, PERCC1, RNF43, GATA5, CHST7, POLR2B, CDK17, MYH14, MFN1, MRGPRX4, RTEL1, ELL3, PPP1R14A, GARIN6, GHRHR, TNFSF15, SLC30A4, DKC1, MSC, ZNF793, NFATC3, KCNB1, SMIM7, FLYWCH2, OR2W1, CD274, NDUFB6, TDRD15, KRTAP4-2, NPR3, MSH4, SCGB2A2, CHST5, ASS1, CAP2, TTC24, SFT2D1, PRR23D2, WDR86, PLAAT3, RRP15, SNAPC1, ST3GAL6, SLC35G6, KLHL35, HHAT, SAMD13, ADAMTS12, TSPYL1, BCDIN3D, TAOK1, SETD6, TGOLN2, AP3S1, UCKL1, KCTD8, NKX2-4, PATE3, DPH2, FMR1, KRTAP19-1, TSPAN33, DOK5, SP140, PLA2G3, PAWR, LIPI, GPM6B, CXCR3, WLS, EPB41L4B, TMPRSS13, PRPF19, RINT1, CMTM2, MIF, CD8B, GH1, DDAH2, SEMA4B, C8orf82, FRY, NFKB2, YIPF7, NAA35, OR10C1, FANK1, AGAP1, PIERCE1, HEY2, KRTAP10-2, NUDC, SPATA31J1, IL27RA, CCDC59, CEMIP, ANKAR, STAU2, TRANK1, SELE, ZNF845, PHLDB3, CKB, ZNF578, UTS2R, VWC2L, BEND4, DHX29, SRRT, LRRC32, HYCC1, MFSD6L, CDCA2, XK, ZNF417, RTKN2, STX18, C15orf61, HMGB4, SLC9A4, H3-4, C10orf95, YJU2B, ANXA11, IRGM, NECAB2, MTHFSD, KDSR, DUX1, GPX7, STX4, P2RX4, BRK1, RIBC1, HMGN2, MAP3K19, RAP1GAP, ANTKMT, TBC1D5, ARIH1, SEPTIN10, LRP11, CLEC6A, RAMAC, ACAT1, ISLR2, SAG, DBP, LRRC75B, SRSF10, THEMIS2, NOM1, LEKR1, ZNF670, ZNF837, KBTBD2, PDLIM4, BBS4, NUPR1, KLHDC4, OTULIN, GPA33, HSD17B3, GRIK3, PDE4C, KRTAP1-3, SLCO1A2, ZKSCAN4, FASLG, TTYH3, RAD23A, TRIM77, KRT71, TMEM245, C4orf33, ADPGK, RNF182, DZIP3, SGK3, THPO, RFC3, IQCF1, DHODH, MYRFL, OXT, ALPK3, SAMD10, SINHCAF, ZNF799, FLT3, PSMG3, AFF1, CYP2D6, PDCL3, GSTCD, PPFIA1, ALDH3B2, ABAT, MNDA, SCX, MTCH2, DHRS7C, RHBDL2, VIPR2, SDF4, TRABD2A, TRIM25, LCE1A, EIF1AX, GPC5, HTR7, MS4A2, CFD, SPTBN4, MARCHF5, COX6A1, ORC5, RPL22, DRC10, CTPS2, SPACA6, CNGA4, H3Y1, CYSLTR2, DEFB103A, CLEC4G, AP5S1, FICD, DDR2, CC2D1A, ZNF548, WDR48, C21orf58, RSPRY1, TMEM202, CYP11B1, CCR7, STX3, CRYZ, FZD2, SIGLEC6, DBR1, RBM5, KPNA4, PEX11B, GSTT2, RPS26, HSDL2, UNC5B, SLC25A41, H2BC5, GLT8D1, CENPVL3, MAP1LC3A, C6orf89, H2BC26, PPFIA4, FASTKD4, FAM124B, ACP6, MMP11, TMTC1, IL1B, C8G, FAM47B, KMT5B, PRB4, COL4A3, TLDC2, CST8, PRKAG2, H2AJ, ANGPTL4, TMEM41A, ORMDL3, LIPN, TGM4, OSR1, POP7, PRICKLE2, SLC18A3, PSEN2, FTSJ1, CLTRN, HOXD10, NTS, STK26, AMY2B, PLS1, LY86, ARMC9, ZNF770, SEC23A, ANKRD54, ATP1A3, IFNA4, GABRA1, NINL, WDR81, EPB41L4A, LRTOMT, PDCD1LG2, PAQR9, WASL, EPHA5, RBCK1, ADH6, CCL23, PCED1A, ARHGAP33, CFAP126, CCNB2, MYH8, CD302, NECAP1, CBX8, PTX4, TAX1BP3, EVPL, ZNF224, SYNGAP1, USP21, KICS2, NSG1, VILL, KIN, OAT, PLOD1, POLR2J2, LPP, UBR3, PPP1R12B, PPM1D, IZUMO3, COL10A1, GJA5, SAMD9, MYL1, APELA, COQ9, EPHA3, KHDC1L, DIP2B, TRIM8, ENOSF1, RPL39L, WBP2NL, MMP1, GUCY1A1, DIAPH3, GTF3C1, PIGU, FZD9, FBXL22, CRISPLD2, UBE4A, KCNIP2, OR1Q1, FNDC1, RNF7, FABP1, NTPCR, EGFR, POU4F3, OR2L5, BTN3A3, RMND1, TXNDC5, ARMC8, HSD17B6, CHRDL1, ST14, CTAG2, MRPL36, CD300LG, IQGAP2, CNFN, GALNT2, RB1CC1, KNG1, KLK12, PMVK, TMIGD1, PCYT1B, SACK1D, ZNF714, SYNDIG1, SERTAD3, USH2A, CSNK1A1, NPHS2, TBC1D15, DLX1, MIER3, TCEAL4, LRRC45, H2AZ1, DYNC2LI1, ZNF683, ABI3, SHROOM4, ERG28, VEZT, RPH3AL, NSL1, ACP5, BTBD6, TTLL10, ERMARD, ETS1, CHD6, ALKBH3, CYB561D1, EXOSC4, FSCN2, MAPK8IP3, ASTE1, IFNA14, IL13RA1, CTU2, PPP4R3B, MSLN, ZNF385A, GNPDA2, MINK1, HVCN1, SLC25A33, LHB, TRAPPC3, OR52N1, XPO7, LRRC72, SFMBT2, DDX41, INS, ZAP70, ZNF124, RPEL1, ZNF335, RIT1, PTN, TRPV1, KRTAP19-5, ACSL4, RAB11FIP4, UBTD1, LEPROTL1, ANKRD36B, SPATA2, TK2, IFNA6, SPRR2B, ZNF823, CYLD, PPP1R3E, GLT1D1, IRX4, CCDC12, SERPINA9, AHSP, KRTAP9-2, RBM7, ZSCAN5C, YIF1A, PALLD, FAM76B, GFOD1, TMCO5A, TLR9, RNF133, CRLS1, JADE3, LRRC27, AHCY, PAFAH1B2, SOS1, TSKS, GOLGA7, IFT38, KRTAP12-2, ASB11, SGMS1, OR10A2, NAA40, YTHDC1, TENT5A, ARMC6, CADM4, RREB1, CLEC14A, LAMTOR5, MYOM3, ELF2, USP17L3, TMEM204, SSH2, CHST3, IL22RA2, MTRR, NUDT7, FA2H, PCNX2, GK, PTGIR, NEK1, OR52J3, GABPB1, NT5M, HYAL3, GH2, USP24, TAS2R30, NPB, CT47B1, CELA2B, FKBP1B, KANK3, PCDH18, OR1L8, OR1K1, E2F7, UTS2, EZH2, KLB, CRTC2, APOC1, HMGN1, SLC25A20, SLC10A5, IQCK, KRTAP15-1, LGALS2, LRRC4, AIRIM, PCYOX1L, PSAT1, DNAJC28, CRELD2, TP53BP1, URM1, CMC1, CSRNP2, JOSD1, FOXK2, LYPD1, CYP27B1, ZNF493, LRP12, DLX2, S100Z, CEP43, NRN1L, DAB1, FCN1, BMF, CPT1A, EZH1, SLC39A5, PALB2, SLC10A1, GTF2H3, WNT9B, BRINP2, DEFB132, CEP72, WFDC10B, GABRG3, FAM133A, CCDC136, RHOV, KCTD19, TPH2, IFI27L2, TECR, MAPK4, FANCG, OR1C1, DDT, CLN8, PRAM1, ZBTB7B, AIFM1, PRM2, RGPD2, DDX49, SLC4A2, LITAF, CSN3, MTUS2, CEACAM4, TMEM132B, DDX4, DNAJC22, NDUFC2, INPPL1, PGM3, RBM19, TNFRSF11A, ALDH8A1, C18orf63, LRIG2, WBP11, UNCX, WASHC3, SMIM30, COL12A1, VPS33B, ZNF527, TRAF3, SPMAP2, CBR3, ZNF175, COQ8B, NOL4, CTXN1, RAB29, PRDM8, GTF2IRD2B, MAGED4, SUGT1, SACK1G, SCP2, OR4C6, OR4D11, RALA, VSIG8, SLC3A1, FBXL6, TAL1, PPP1R16A, H4C13, ANK1, GSTA4, NEMF, DHX8, ADAM32, MAP1A, RIOX1, FAM24A, POLK, MRPL22, INTS10, ZNF462, CYP1A1, LIPK, DNTTIP2, HAPLN4, FAM3D, FAHD2B, RBP2, PCDH9, GLYATL2, DNAJB13, LMTK1, SMIM9, EPB41L3, TXNRD1, AMHR2, LDLR, MB, SLC60A1, TMEM177, PIBF1, TOP1MT, CLVS1, ELOA2, INPP5B, GSPT2, TMEM181, KCNK12, AMTN, BARHL2, TBL1Y, GCLM, JADE1, PIM3, SLC44A5, SLAMF7, USP39, TCF21, CHMP1B, GSK3A, CENPV, OR4Q2, SEC31A, CD33, TASP1, CD2BP2, GLA, ABCG2, GLI4, MICALL1, BUD13, TRIP13, C20orf96, CFAP210, TUBGCP6, ISY1, SOBP, CFAP44, FBXO11, SLC5A4, PLCD3, NCAPG2, PRELID3B, ZNF723, SIGLEC7, ERC2, HRAS, CCNO, MPP7, ITIH3, HSPB2, IFNGR1, SOAT2, CYRIB, CPA6, MYL5, ZFHX3, PIK3C3, CWC22, P2RY6, CLEC18A, ID4, AGFG1, SLC24A1, RNF214, TWIST1, LILRB5, CNOT12, SMYD2, NR2F1, ZSCAN25, TNRC6A, CCDC190, UBE2L3, ZNF80, PLIN1, LILRB2, SLC39A7, CRAT, KCNE3, LARP1B, OLFML3, SF3A3, AGBL3, GVQW3, NR1I3, KCNK4, CRYBA2, CXADR, NFIC, MRPL42, PDCD1, DCTN4, NCR2, CHCHD2, TMEM158, RGS6, ANAPC11, ATP8B2, AKTIP, MASTL, LYPD4, TOMM22, DNTTIP1, EXT2, RASAL2, THUMPD2, TRPC4, CYP26A1, PIEZO1, FBL, TTC7A, LFNG, H2BW1, SFXN3, MAGEA4, EXOSC5, IGLL1, APBB3, C16orf86, TMED6, FIP1L1, DMWD, SEC63, MATCAP2, C14orf180, ING4, VNN1, ZCCHC7, ADCY1, SCN1A, OR7A5, ACACB, CDSN, ASB1, SLC51A, USP28, CENPX, RUVBL1, LGALS3, SMTN, RSRC1, HOPX, LAYN, CLECL1, DSTYK, PSG6, ZNF726, HEYL, MON1A, ARL13B, MGAT2, CPA5, ZNF597, NOX4, MRPL40, C6orf62, HSD17B12, HTRA1, TMEM150B, FOXL1, ZP4, COLGALT2, ZNF185, MVK, PPP1R2, TRIM62, PIGBOS1, PTH, SHC1, NDUFS3, BCAR3, SDHB, WASHC4, CLTB, SMG9, NR2C2AP, FPR1, ORM1, CGA, BTLA, CUX1, PSG7, TEKT2, OR13J1, NECTIN3, TPMT, LARGE2, ESCO2, NPM3, DOLPP1, MDGA2, CCL21, AKR7A3, DBF4B, AMELX, CCR1, WASHC5, YEATS2, CD79B, ZMAT5, ZFYVE27, PSME1, ULK4, PVRIG, OR7E24, TRMT1, NT5DC1, SPATS1, ZFP69, DCAF17, APH1A, DACT1, SLC4A1AP, THAP12, LIMK1, RASSF1, CALML4, MYADML2, CENPB, MYZAP, ZNF764, SMAGP, CACNG1, LDLRAP1, GNG4, TMEM71, GHITM, ZNF136, STIM2, OIP5, JTB, PARP1, DNAH2, TAC4, RPAP1, DLK2, PSMD7, NXPH4, KCNE2, KCNV2, GTF2F1, CYP2C8, PRKRIP1, TREML2, NRXN3, OR52B4, NOL4L, FZD7, SC5D, ABCC12, MAG, C1orf21, CYCS, PDE8B, SACK1H, MAPK8IP2, PRF1, RFX2, UPF3B, ALKBH7, ABHD16A, XPC, OR4P4, DIS3, PXYLP1, SHQ1, NKAIN1, PTGR3, AP3D1, RABEPK, MTO1, ZNF322, H2AC4, SMIM23, AXIN2, ZDHHC6, SH3BP4, OR10G3, CFAP157, SECISBP2L, SERPINB8, CHRNB2, MMP16, MTR, DNAAF19, SERAC1, OR2AG1, TEX13A, LOXL3, PCSK2, RHPN2, FIZ1, RIMOC1, DENND6A, CHRNA4, TMEM182, MTMR1, CSMD1, RCBTB1, SUPT3H, LRRC58, SRP14, MBD3L2, PATL1, VCAM1, ENTPD8, TPGS2, PIWIL4, SLN, UHRF1, DDHD2, LAMC2, PEX12, TRA2B, NSD2, CYREN, GNLY, ADPRM, KCTD3, TTC6, UCMA, ZNRF3, HPDL, CATSPER3, NANOS3, YRDC, STS, ACKR5, PLSCR2, OLFM4, RANGRF, NSDHL, KRTAP10-3, HAPLN3, PRDM5, BCL2, DMGDH, UNG, APH1B, IL4, FOXI1, B3GNT7, SPATA4, MTMR8, NANP, ARSA, TCEANC, DNAAF2, SYNGR3, LTV1, GPS2, RGP1, CTRB1, ZNF554, ITGAL, H6PD, SIRAL2, TRIM31, CARD14, TULP2, CGAS, ART4, CATSPER4, MOB3A, GALNT13, VPS53, FOXD4L5, NPLOC4, FOXL2NB, TERB1, SLC44A1, ANO4, MRPS17, SIRT6, SLC4A9, PRDX2, CALHM3, CD96, TMPRSS3, PTPRJ, NELFA, ZCCHC12, CCDC70, NCAN, PITPNC1, INTS9, BTN3A2, GOLGA8S, SMIM29, ABCB9, TRAPPC10, SAMD7, SRA1, SMIM5, REM1, GPR88, CLSTN3, NAGK, CCSER2, AGA, APOF, TAF9, FKBP5, IGSF8, ANXA6, MFSD6, KCNRG, SLC60A2, CEP44, FZD3, EEF2KMT, EQTN, RASSF8, IFNL1, PABPC1L, PTPN2, MMP15, FGD1, ZFAND2B, PACRG, CDC40, PSPH, PRORP, COMMD4, PREP, BCOR, WDR83

Column: 41392_2026_3024_MOESM4_ESM.docx-1-Unnamed_0
Genes (1283): FOXI1, OR3A2, NFASC, GOLPH3L, CARM1, DMC1, JPT2, RBPMS2, QTRT1, PRKX, MTMR3, RHBDD1, CSNK1G1, RAB3C, MRGPRX4, MILR1, ALDH5A1, ATCAY, MTHFS, HELLS, ZBTB44, CCT3, GPSM1, NMD3, RHOH, ABHD5, VGF, CCN4, ALPK1, ARHGAP5, SOX4, LAIR2, PPL, PDHB, LTK, APOOL, FASTKD4, ZCCHC12, ZNF580, MAGEH1, ETFRF1, TMEM120A, RPAIN, BTN2A2, MUSTN1, RFC1, RDX, TINAG, ATIC, NUP210L, RSBN1, DCAF12L1, ARSA, RMND1, PTAR1, MFAP3L, SIX2, WDR45B, DEFB104A, FKBP2, MANF, PODXL2, AUTS2, ANKRD33, LARS2, BNC2, SAMM50, SLC26A1, SEMA4D, MTNR1A, PARP4, TSEN54, PPIF, HERC1, KLRK1, C17orf75, TOGARAM2, BMAL2, PQBP1, ACVR1C, PNPLA8, HSPG2, FSD1, TMEM128, KDM4A, AMACR, ACACB, DPT, GPR180, LGALS14, AWAT1, TRAF2, KIF21B, CLN8, RABIF, CIPC, WDR5, MYO10, UGDH, GAPT, DCAF8L1, GNA11, AGPAT4, CDH12, SRSF7, C8orf58, NLE1, COASY, LIMK1, PRIMA1, SKIL, JCHAIN, WDR7, GYG2, CHST14, GPRASP2, ACOT8, ARID2, TUB, MCOLN2, SCN9A, NOL11, OR10T2, YAE1, DRC1, ZNF157, TNFRSF1A, GRAP2, RCSD1, SLIRP, MRNIP, AKT3, SH3BGRL2, SRRM5, ZNF154, KRTAP4-3, TMEM130, GSTM5, MOCOS, GRPEL2, IGF2R, DOCK4, LAMC2, CENPQ, MAGOH, ZNF830, CPT1A, FAM219A, IRAK1, PLEKHA1, DNAJB2, XDH, L3MBTL1, ACER2, WNK2, CHRDL1, HDAC8, PITPNC1, ZNF408, TRIM43, HIC2, ARMC10, TIRAP, ZNF614, MCHR2, SRP9, EBLN2, LIPH, FCGR1A, KRTAP19-6, IRGQ, ZFAND4, NPY5R, LHFPL5, ALKBH7, NUP54, LRRC58, WDPCP, BIK, TSG101, TENT5C, STOX1, SLTM, FOXI2, HAMP, IHO1, ZCCHC24, TSPAN13, DNAJC18, ERGIC3, NISCH, OR51E1, CT47B1, CCM2, MICU1, TINF2, ATP8A1, RFXANK, ZBTB39, THAP7, ZSCAN29, CD36, NIPAL2, HERPUD1, KAT5, UFM1, GSTM1, CHRM3, PGM2, PIK3CG, PCYT1B, TMEM205, MCM5, ERF, ZNF804A, ABCD4, HTATIP2, HSPA13, CDH15, DCAF5, SDS, COX4I1, KIAA1671, COPS7A, HERC5, WIPF3, CDK17, SPATA24, OR1N2, PPM1N, SLU7, AQP5, MYG1, HPD, CIROZ, LEMD1, CORO2A, FA2H, KRTAP24-1, CFAP45, HSFX3, ADPRHL1, FBXO36, METTL26, METTL6, NRIP2, PTPRN, P2RY8, SCNN1A, CAMSAP3, TFEC, IL5, CFAP97D1, CNTN1, LMAN2L, HSPB6, INSL3, SC5D, TAFA4, LHFPL4, ATG4B, CLPSL1, TARS2, QKI, ITFG2, ACOX3, PRPSAP1, SLC4A1, TMEM39B, RAB4B, ZNF714, SPP1, CHRAC1, ZNF778, XRN2, CHN2, HSD3B1, CTSG, G3BP2, PHF20, BARX2, MBTPS2, SLC45A1, GPN3, PRAMEF10, TBC1D19, BPY2, DRC7, ZFY, DEFB114, TRO, SART1, H1-6, PRDX1, ARHGEF15, NPLOC4, EPB41, TUBD1, TRAF6, GPATCH8, SGSH, ITPKC, ART4, TNRC6A, COQ9, FGF16, ACSM6, TIGD1, PRPF38B, KCNS2, SAP18, ADAMTS16, CCDC17, CRYL1, HTR5A, TSGA10IP, FOXS1, PYGL, PKM, ZNF20, GPR39, UTS2R, CCSER1, DPEP2, OR52E4, ERICH5, BZW2, MATN2, KRTAP10-4, IGFL3, ARHGAP10, ZBED6, MANEAL, DUS3L, FCSK, PARN, ZNF549, RHOF, VPS50, EIF4ENIF1, FAM167A, AVL9, S100A5, PLGLB1, SLC23A3, RASSF5, FHAD1, CDC25A, IGDCC3, ZNF235, NOMO3, KRTAP29-1, ESD, GNG8, PRRT4, RNF111, IQUB, ESCO1, CCDC88C, MUC6, CDC26, ZIC2, ERN2, TOR1A, SVBP, CASS4, EPO, TEX52, C9orf152, FOSL2, NID1, SLC25A43, TACR1, DECR1, YTHDF1, LRRC46, GJC1, FAM3D, IL1RN, OLFML2A, FBXO31, CALML3, DERL3, WLS, APLN, PPP1CB, CPSF7, HOXC13, VPS13B, SUCLG1, ZDHHC14, CDT1, CTBP1, RNF26, SF3A2, RASSF10, CNKSR2, FEV, GARIN3, PI4KB, ARSH, WIPI1, GSDMD, SPATA6L, MAPKAPK2, HPS1, PSD2, FBXO34, ITM2C, TMPRSS11D, RBBP7, RASD1, CBFA2T2, PLA2G5, KDELR2, TICAM2, ZNF774, NANOGNB, MAPK8IP3, ADAMTS4, RETREG3, OR5A1, COL12A1, RND2, IGSF5, THUMPD3, BBX, PRAG1, CYSRT1, GPR146, CD53, ANKS1A, TUBAL3, CLEC14A, NTRK1, COQ6, PLRG1, SPATA31F3, MNX1, NTSR1, DOCK2, PUDP, MFSD11, TRH, SMG9, DACT1, HTR1E, WNT6, ERI2, GNG2, USP17L15, SF3A3, SPECC1L, MYO3A, ALOXE3, NTMT1, DNAI4, PTPRJ, NR5A2, VSIG10L, CFAP161, CASQ2, BRICD5, MYO6, DOHH, ADAMTS19, ACTMAP, DCP1B, FBXW5, SPATA31A6, SMAD3, FBXO39, CD1C, EDNRB, YPEL1, LCA5L, LRBA, PUM2, MCEMP1, TYMP, CHRM2, ZC2HC1C, TMTC3, ACOT7, SMIM10L2A, GLYATL3, ENTREP1, SDAD1, PHLDA2, TNFRSF17, SNX12, MTERF4, ID4, TBX3, MARCKSL1, TENT5B, ZNF581, DEFB127, TMEM127, ZNF750, GTSF1, OR1L1, RPL10L, CXCL13, PDK1, C11orf86, GALNT13, FIZ1, CTRB1, METTL21A, CTRL, FKBP15, PDGFA, C4orf50, CEP78, NATD1, OSGIN2, TUSC1, EIF2S3, TANGO2, TMEM259, UBL4A, FBXO8, ATP5MC1, MYL11, ABCG8, CD207, PTOV1, CACNA1D, DNAJB12, LACTBL1, ANKRD10, SLF2, NEMP2, PRUNE2, ANP32D, CBLL1, TAS2R43, FOXB2, BCL2L14, NPRL3, ABCA9, NIPA2, PUS1, TSNAX, DKK2, SLC35F6, GALK2, KRT15, LTB4R, MGMT, GABRG1, BLID, ZNF121, B3GNT5, PSMC3IP, FUT5, RAB7B, GNMT, BST2, CCDC62, MRAP, RBL1, CCT6A, WEE1, SNW1, CLUH, EPHA7, TXNL4A, KRT13, EIPR1, LATS1, NDST1, COPS6, POU5F2, HSPH1, GP2, HAO2, STK40, ACP1, FOCAD, ANXA7, HTR3B, OLFM1, PPP3CC, LEUTX, NRG3, RILP, CHST11, FRMD4A, ZNF431, TMEM44, METTL14, CEP112, TXNDC2, NXPE4, DUSP15, CDH8, FRRS1, SLC5A10, ZFP36L2, LRCH4, FLII, ATP1A2, ACTL6A, NELL1, FOLR2, C6orf15, HAS3, MID1, ZNF347, MEI4, GPR22, CNIH3, NUDT22, CDC7, LIX1, PLEKHA2, ETV2, KRT23, H2BK1, ZHX1, NUTF2, CAMK1D, CTDSPL2, PKNOX1, SIK3, RFPL4AL1, NIPA1, IFT43, SHLD3, DCTN3, B3GAT2, ASB14, HIF3A, KCNA7, DNAJB8, CADM1, IRAK2, CD79A, CEP120, USP48, ST8SIA5, METAP2, HCFC1, HHIPL1, TLDC2, SPMIP7, SCN5A, NOTCH1, PIK3R2, MCM9, OPHN1, SLC7A10, VPS72, TBATA, SLC25A24, SLC71A1, MAPK11, ADRA1B, OR8H1, FDX1, CAMTA1, MTMR11, SPMAP2, ZMAT2, NOL8, MRPL1, FDX2, SLC38A6, MMP20, CALY, LEF1, TOX4, ZNF593, RAD51C, HOXC9, KTN1, MEX3A, PKP4, KLF16, CDK15, TRIM14, DYNC2I1, ARL4A, GPR83, SHB, VAMP8, WEE2, KLHL18, ENTR1, IGIP, ANKLE2, CDY2B, CDKN2AIP, JMJD4, IVL, BEND7, CTSV, IGFL1, ACSM2B, CASZ1, LONP1, PDCD11, ACP3, KANSL1L, NT5DC4, VPS26C, LEPROTL1, IQCF5, C13orf46, RIC8A, RALGPS2, UPP2, IVD, MT1HL1, RSPH10B2, OR56A4, POPDC1, TMIGD2, SLCO1B3, PLEKHH3, PLD2, MSLN, SCRN1, WASHC3, UVRAG, SNX20, OR51F1, C22orf23, CSF2, OR1B1, GPR162, CLIC5, LAMTOR3, SCD5, PNN, CGRRF1, SYNJ2BP, GATD1, KIFC2, HCAR2, LYRM1, YIPF1, MICU2, HEATR1, SHQ1, CC2D1B, ATP13A4, RORA, GALNT5, PRR5, HAS2, UMAD1, VBP1, NELFE, WDR47, NGDN, SESN3, USP6, DGKA, SPDEF, APOBEC3B, SLC3A2, ALPL, FBXO45, ASCL3, R3HDM4, IGFN1, ELL, IFITM1, ASDURF, SMC1B, SLC5A8, TBC1D4, LGMN, COG7, KLHL26, SNCG, ARL1, KCNMB3, ARHGAP18, RHBDL2, PM20D1, VRK3, SLC4A1AP, HES2, CCER2, SRGAP2B, PGM3, IFT172, NUF2, OR2J3, H6PD, TCHHL1, ELAPOR1, ABCA2, DIABLO, TOPAZ1, RABGAP1, TRAT1, NUDT6, ZNF853, IDI1, RERGL, EMC9, ARHGAP19, NFAM1, C2orf76, ZBTB11, PAIP2B, IL2, FKTN, SPESP1, RAB40AL, CHD2, AP3B2, SEL1L3, TMEM35A, ZC3H7A, ITK, C2orf81, DUSP23, TMEM67, IFNG, FAM9C, RPGR, FMO1, CYTH1, IRF3, SERPINB2, HMCN1, PAPSS2, DLGAP2, ARHGAP29, RGS20, APLP1, COA6, TRIM64B, SESN1, ATP6V0A1, CASP8AP2, GALR1, GLIPR1L1, NAT1, HIBADH, ISM2, EFHD2, SLC11A2, REX1BD, PROCA1, STRC, CELF2, LRATD2, ARSG, SCML1, EMD, IDO1, BARD1, PIGBOS1, P4HA1, UBE2F, NFIB, CDKN1A, KNTC1, VSIG2, PSMD6, GPD1, METAP1, GPR15LG, KDM5D, IK, TBX21, ZC3H3, GPR174, PLEKHJ1, SPRYD3, ATXN3L, ANK3, EBF4, KCTD3, SLC25A20, TNFSF18, NOX5, JUP, C3, CTAG1B, STRBP, RAB3B, WSCD2, RAPGEF6, CBFA2T3, TCTA, PRKAR2B, IDO2, PSMD8, DORIP1, DYRK1B, SARNP, SMIM18, AAR2, VPS13D, NKX2-1, FGF5, MYH3, MRPL37, CDH17, GRIA3, EXTL2, PTPN6, STYXL2, CSTF2T, HOXD1, HCRT, ADAMTS2, BICD1, TEF, HDAC1, TKTL2, MEGF10, THY1, PECAM1, NUB1, BMERB1, VPS18, SIM1, MGAT5, HBB, USP4, BCAT1, LAMTOR5, B3GNT3, CMPK2, BPIFA3, GABARAPL2, FAIM2, TTLL12, AQP10, SAFB, ANKRD65, CCDC152, TUBA8, SNAPC1, TAF1, SLC39A12, ANKRD7, DNAL4, RTF2, EPB42, SOD1, TMEM154, ZNF705B, ZNF513, TGM5, PLCXD3, LYG1, COQ5, IFI35, NUBP2, CDKN2A, FAT2, ST3GAL3, NUP62CL, SLC35A1, SSR4, RIGI, NEK11, PEAK1, SPATA31G1, FGFR4, TRIM40, BCAS4, RGS8, FCHSD1, HNF4A, EPCIP, NUP37, H3C10, RNF144B, SEC61A2, SFI1, UBXN1, PRSS57, TMEM271, PHACTR4, AHSA1, CYB561D1, SLC25A48, HSD17B6, SAT2, CDRT15, EDN3, LMTK2, ZBTB26, RBM39, OVGP1, RHPN1, RSPO2, SRP72, RPS4Y1, RNF150, GHRL, USF2, ABCC10, OR2L13, ACADM, LUM, PNKD, WFDC12, ALPG, PRKAA2, INSL6, SPINK13, CHTF18, WWOX, TNF, HBA2, CASP2, EIF2D, BRD9, ADIPOR2, TMEM243, HELZ2, MALSU1, PDZD2, ERLN, OR5T1, TBC1D16, SMIM30, PEX11B, SLC51A, PEX5L, AAGAB, SLC17A9, SAMD4B, ANGPTL2, ERLEC1, TMEM260, OR12D1, ETAA1, MYSM1, RGMA, OR6K2, CSRNP2, DEFB123, MSL1, C8orf33, SEC23A, RAET1E, PRR20A, EFNB2, SGCE, ATP2C1, APOA1, OR1N1, H4C16, PLD1, KLK3, SUSD2, C1orf198, ADGRA3, REM1, TLL1, FBLN1, OTUD6B, PPP1R1C, KRTAP3-3, SOS1, SLC5A4, NPB, SOHLH2, SOCS6, WDTC1, TRIM25, HTR2C, SLC10A6, SLC35D4, DERL1, U2AF1, WASHC4, OR4P4, MALT1, OR10H1, KLHDC4, ZNF784, DOK5, ERAL1, EDDM3B, RBM18, NTRK2, ADAM20, SCAND3, OR1J2, SNN, ORC6, SLC13A3, POLR2B, ZIC5, ANO7, HRG, TRIM34, GPER1, LBX2, MED18, H1-1, POMGNT2, LHX5, FARP1, RNLS, TMEM121, PTPN21, TNFRSF11A, DNAH6, DYNLT2, ZW10, TPCN1, KLRG1, MISP3, GOLGA8A, STON2, GPRC5B, NKX2-2, DEFB118, HYPK, PPP1CC, GIGYF2, DONSON, TRIB2, ZNF320, PYCR2, ALG14, TADA2B, SOX11, RASGRP1, ATP6V1H, LY6G5B, ZDHHC18, PRADC1, ZNF592, AMIGO3, GID8, CTCFL, CELSR2, CA5A, BHLHA15, PLEKHS1, GPR52, SENP8, ZNF532, LRRC37A2, GPR173, DDIT4L, ZNF706, TRMT5, OR2B2, MPHOSPH8, GARIN1A, GSE1, SLC39A13, MAFB, MYOF, STKLD1, ACBD6, OR5K4, CRTAC1, EXOG, TXNDC5, TASP1, GCN1, KCTD19, ITGA2B, UBA2, RBM14, ABHD3, SEMA4A, RNF222, CFAP57, WIF1, CDCP1, PDS5B, STUM, NXPE3, ABRACL, VEGFB, RAB3GAP2, COL6A3, METTL4, PHYHD1, RRP9, TNFSF8, SUN1, C4orf36, C15orf61, MYO5A, DNAAF9, RCC1, TLK1, DNAJC9, SUCO, GRB14, CABIN1, S100Z, PXYLP1, LACTB2, KLRC3, MOGS, CBY2, DBH, RAB11FIP5, CSMD2, SRY, OPTN, ATP2A1, RPH3A, LSM10, ZCCHC18, IFNAR1, CYTH3, HEPHL1, TMEM269, SBDS, LYLDT1, RPL10, FAM185A, DEAF1, UBAP1L, DOCK7, DOK4, TUT4, TP53INP2, BCDIN3D, NFE2L1, KCNK10, CAPN14, RNPEPL1, SMC4, SLC35F3, LRRC8C, RAB11FIP4, MERTK, CCNP, PTPN1, SGCB, ABHD8, CCM2L, SOST, CA1, STARD5, UBE2G2, MTOR, HPCA, KRTAP1-4, LIPG, SLC17A4, KALRN, GPS1, NPAS1, VAV3, KCTD17, SUMO4, SPIN1, C7orf25, ARVCF, SOX9, TMEM171, HAX1, NAT2, PRC1, TNC, UROD, BTBD1, AK3, SLC25A11, MICALL2, PLSCR5, MZB1, CBX2, TXN2, OR4D11, MARVELD2, RAB4A, C4orf17, MAOA
